Paper: PMC10760525
Source: Rummagene, which extracts columns of genes from supplementary tables. Genes are given as human symbols even where the study used another organism, and not in the table's order.

Column: Supplemental_Tables.xlsx-supple_table5-Unnamed_6
Caption: al. 2013 for nanoCAGE and using minimap2 (Li 2018) for LRCAGE and LRhex (Methods) (**Supplemental Table S1**)
Genes (6): EXOSC1, EXOSC10, EXOSC2, EXOSC6, EXOSC8, EXOSC9
